Gene lists read by software from the paper's tables and supplementary files (Rummagene). Names were converted to human gene symbols, whatever the organism studied; row order is not kept.

Genes (9): UCP1, SLC2A4, FASN, PLIN1, UCP3, PPARGC1A, TMEM26, IL6, PPARG
Column: fphys-10-00039.nxml--Unnamed_0
Caption: Representative Ct values of analyzed genes were shown in **Table 1**  Representative Ct values of analyzed genesPPIAFASNPPARGSLC2A4PLIN1PPARGC1AUCP1UCP3TMEM26IL6IL8NRG4

Paper: PMC6365457
